Gene lists read by software from the paper's tables and supplementary files (Rummagene). Names were converted to human gene symbols, whatever the organism studied; row order is not kept.

Genes (19): ADAM17 DPP4 ADORA2A ADA LGALS3 EGFR ADORA3 LGALS9 GSK3B HK2 HSPA8 MMP3 MMP9 HSPA5 ITGB1 CDK2 MMP1 MAPK1 MCL1
Column: ijn-20-5353.nxml-Table_1-Key_Targets

Paper: PMC12039933
